Paper: PMC9763427 (part 3 of 5)
Gene lists read by software from the paper's tables and supplementary files (Rummagene). Names were converted to human gene symbols, whatever the organism studied; row order is not kept.

Column: 41598_2022_24790_MOESM4_ESM.xlsx-Upregulated_Antigestagens-Unnamed_1
Caption: intersection, as well as details regarding functional terms identified, are described in Supplementary Files **3**  Supplementary Information 4
Genes (594): DVL1, ADAM19, DIP2C, SOX4, ACTG2, WWC3, ZBTB18, TMEM201, CYP1B1, YES1, PGM2, TMTC1, ADAM17, COL3A1, LRRK2, INTS6L, MYH9, ACTA2, SERPINE1, GNAI1, ATP2B1, DENND5B, PRKCI, TNIK, SSBP2, ERN1, FLRT3, MME, CORO1C, TUBA4A, MNMIP1, LMO4, RAD21, EHD4, SGMS1, IPO7, DBF4, NES, SACS, UST, MAP1B, DST, EIF2AK4, FHL3, RTN4, BACH1, DENND4C, ERRFI1, FHL1, KLF11, EEF2K, NACC2, A2M, WSB1, CYP2J2, SAMD4A, JAG1, ARHGAP42, TANC1, LIFR, PTK2, FLNC, MGAT5, MSRB3, AKAP13, ARHGAP18, PALLD, CCN2, REV3L, TF, NAB2, KCTD15, MAPK8, HDAC9, ADAM33, MCL1, LMO7, MED13L, ARHGEF17, C1orf198, SPSB1, FRMD4A, RHOB, SDC4, CYTH3, LHFPL6, PRIMA1, HIVEP3, PAG1, MYH11, PTPN23, KLHL3, GPR161, MYO1E, CNBP, GADD45A, ZCCHC2, KDM5B, MEIS2, SLC46A3, TGFB1I1, CPT1A, CGNL1, SYNPO2, HECTD1, SAMD9L, COBLL1, MYLK, NR3C1, ROCK2, RIPOR2, SEMA3C, PXDC1, UACA, KCTD10, HIPK2, ITGA6, CRLF3, TNFRSF19, RSPO1, LARGE1, CLIP1, PPP1R16B, AZIN1, SYNE1, INA, CASKIN2, MAP3K5, CAV2, ZFAND5, TNFAIP2, NECTIN3, CLIC4, ARID5B, SNAI2, EMP1, TOX, SRF, TPM1, LPGAT1, FOSL1, COPRS, TBC1D9, PLAC1, RUNX1, TSC22D1, LGALS3, GNAI3, PEAK1, PGR, SLC1A4, ETV5, RGS3, BNC1, FNDC3B, KDM1B, CDK8, FLNB, ALCAM, TRIO, NEDD4, RIC1, GDNF, MBNL2, GPAT3, PLEKHA4, TRAK1, PCNX4, USP12, CTNNAL1, IGF1R, SAMD11, ROR1, AP1S2, ACVR2A, ITGA1, ITGA9, CCDC88A, SLC35F5, GOLGA7, ZYX, LRCH3, CHST9, OGN, PMEPA1, CAMK2A, NXPH3, INSIG1, VGLL3, TRAF5, HMOX1, KCNG1, THBS1, PLXNA2, SNCAIP, CDK14, SH2B3, PRAG1, ATP13A3, TCF20, PHC2, SFRP2, USP47, WWC2, PLS3, SRGAP1, ANTXR2, LAMA3, MEX3B, CCN5, CALD1, FNIP2, RUSC2, MIMS2, DDAH1, TGFB3, MYOF, VASH2, POGK, CLIP2, ERBIN, PPP1R13B, CTR9, NAE1, NRP1, NUB1, SMTN, ST3GAL6, FGF5, ARHGAP23, COL8A1, ISOC1, SPOP, SLMAP, LDB2, HSPA4, PDLIM7, UTRN, ANKRD28, PLIN2, GPAM, TBC1D1, TUBB6, TJP1, FGFR1, ACTB, ACER2, PPM1A, EHD1, PRKAG2, MTMR14, ACP3, TMTC2, PPFIBP1, KLF6, MRAS, HDAC7, CAVIN1, ZBTB10, NQO1, ACTN4, CHST2, CTSK, PTH1R, OGT, ABLIM1, ARHGAP21, NPPB, DNAJB1, NEDD4L, LRRFIP2, ABR, GADD45G, NPEPPS, TMEM70, AHCTF1, GPSM2, PICALM, RBMS1, FBXO11, ABRACL, SERPINB8, IRF5, RPS6KA3, NEDD9, CERT1, DNAJB4, KLF10, DCUN1D4, ACSL1, SOBP, SCRN1, CAP2, ZEB1, MUC1, ILK, TNS1, SUN2, RARA, NEXN, SLC4A7, SMARCA2, TSC22D2, TCF7L1, CLEC16A, FHL2, SYNC, MICAL1, TIAM2, TTC9, SNX10, PPTC7, ITGB5, IFNGR1, RHOBTB1, GHR, DCLK1, ACTG1, NAV3, PIK3R1, RNF19A, SPDL1, ARHGEF40, YWHAH, DOK1, PLPP1, FBXL5, ST6GALNAC4, GALNT1, DOCK4, MICAL3, APBB1IP, TGFB2, LOXL3, SPTBN1, ADORA2A, PDK4, CNN2, FN1, LOXL1, GLS, PHLDB1, NPTN, B3GALT1, PIK3CA, SVEP1, CFL2, TACC2, CCND1, ITGB3, ZNF704, NSMAF, ANXA2, YPEL5, SPATS2L, LIMA1, SLC6A6, TJP2, KANK2, MYL9, TLN1, PPP1R15A, PLAUR, CAMK2D, ASPN, SH3RF3, DEGS1, MEX3C, NCKAP1, SNX9, CDC42EP3, TOR1AIP2, ACTR3, PPP2CB, TNFRSF12A, SDC3, VAV3, GFOD1, ROS1, IRAG1, ZEB2, GLUL, PRUNE2, KIF23, STK38L, TAGLN, VEGFA, FAT2, LHFPL4, MB21D2, ANXA1, VCL, PTPN12, MYO1C, DPYSL3, TTPAL, ZBED5, PDLIM5, DUSP6, LDLR, PTGIS, IRX3, FST, CILK1, MAP1A, KLF5, ADM, PPP1R12A, VGLL2, KBTBD2, CDC20, PLEKHG1, HSPB8, SLC20A1, BCAR3, ADA, SERTAD4, TPM2, EEPD1, SLC38A2, PLEKHG2, PATL1, TNS2, ITPRIP, FAM20C, HIP1, ANLN, CKAP2, SENP6, ABCA8, PTPN2, TDP2, ITGB1, MTURN, FOXP4, KSR2, STK24, TRIB3, FYN, NCK2, TRIP12, SUN1, TRIB2, ATP6V0A1, MYO1D, XIAP, PTP4A2, RCSD1, ANKRD1, DAB2, TXNRD1, SYTL2, COL11A1, MPDZ, CDCP1, FBLIM1, GYG1, WWC1, CX3CL1, AK5, TLE4, SAMD8, ANGPTL4, TRMT1L, PLAU, MACF1, SLC38A1, RCAN1, FNBP1, AMOTL2, LIMS2, PTBP1, PRSS23, BEND7, PPP1R3B, SH3BP5, UNC13B, ERBB2, DSTN, KANK4, NUAK2, FSTL1, PLEKHO1, HBEGF, EGR1, PXN, TXNIP, BAMBI, CAB39, ACTA1, BICC1, SCN8A, FNBP1L, MET, PDCD6IP, FRMD6, DSEL, RIOX2, PRKAG3, MRTFA, AFDN, SMAD1, WASF3, CD9, ARHGAP10, PER3, ARHGAP31, DUSP5, ACSL3, CRIM1, CHST15, DAPK3, BBS2, EIF5, PTPRD, CAV1, SMARCC1, STC2, EGR2, CCNJ, FERMT2, PTGR1, RAB11FIP1, ITPRID2, DOCK10, MFHAS1, RASL11A, ATL3, MAPK6, TMEM131L, HIF1A, CDC42BPA, WWTR1, CBLB, PTX3, MYBL1, DYRK2, PIAS3, MAN2A2, LTBP1, ACTN1, BMF, HDAC5, ITGA2, SH3BP4, HACD1, PTPN22, NTN4, MSC, ARL4C, GCNT2, PIEZO2, IL33R, COL16A1, SMURF1, OSBPL1A, HTR1D, IFRD1, ANO6, ARAP2, ARHGEF12, CDC42EP1, CYP1A1, ANGPT1, SLC25A20, SPECC1, RND3, SHROOM2, GDF6, FLT1, CCDC9B, CNNM2, SCYL2, GAB1, SQLE, SWAP70, TENT4A, JCAD, IL17RD, ATP8B1, HEPHL1, PELI1, GADD45B, ANKRD6, KIAA1549L, NIBAN1, AHNAK, CCN1, SOX5, SHOX2, GREB1, TRAM2, FAM171A1, TLE1

Column: 41598_2022_24790_MOESM4_ESM.xlsx-Upregulated_Antigestagens-Unnamed_2
Caption: intersection, as well as details regarding functional terms identified, are described in Supplementary Files **3**  Supplementary Information 4
Genes (251): FGD4, MAP4K3, GIT2, STARD13, HOMER3, CFAP161, CACNB3, U2SURP, MMD, PROKR2, IL16, FAM20A, MCM6, SLC44A1, SRPK3, CSGALNACT1, ERMP1, TRAF3IP2, LRP5, SOCS6, MGAT3, ATN1, AGO4, TNFSF15, RMP64, MALT1, TSPOAP1, ZBTB2, BEND3, NOG, IL27RA, CABLES1, EPB41L4B, ERF, SLC26A6, DSP, MAP7D3, UNC45B, LUM, EOGT, VIM, ABRAXAS1, VPS33B, HIC1, WDSUB1, NCKAP5, RHOBTB3, RBM12, ABHD2, PGRMC2, LASP1, PLXND1, ZPLD1, ATXN1, ADAMTS14, NUS1, ADORA2B, COL13A1, AFAP1L2, PEDS1, ZFP36L1, MYOCD, TIMP1, MEIS3, ADAMTS10, CCL2, GMIP, WSB2, MIOS, SLC45A1, ARHGEF25, DYNC1LI1, RAI14, HR, MDFI, F2R, GIT1, HSD3B7, LBH, TSPAN18, SCCPDH, PHF23, NIBAN2, ZRANB2, DVL3, GJB3, FSTL3, SCARA3, RAB11B, CD59, HSPB1, ARSI, SEPTIN6, SNX21, GATAD1, RASA2, MPLKIP, IL13RA1, NBEAL2, DOCK6, ARHGAP17, PLXNA1, ABLIM3, RERE, PCMTD1, CAMK2G, PTPN3, BOC, CKB, POLI, OAS2, IL18BP, EVA1A, WWP2, ACTN2, BCLAF3, ADGRG6, VASN, ADAMTS12, ATP6V1B2, MGAT4B, GPRIN1, ABL1, MUS81, RNF103, KANK1, JUNB, LRRC75A, RTN4RL1, ARVCF, PFKFB3, RIPOR1, PPRC1, PARP14, MAP3K8, MTSS2, SEMA7A, ENTREP1, PRRT4, CXXC5, PLA2G7, SIPA1L1, IGFBP7, REM1, FCHO2, TP53I11, TRIM63, ETV4, CREB3L1, PPP1R18, FAM184B, RNF38, DMRT2, RUNX1T1, ZNF462, PLEKHA6, ARID1A, MOXD1, MXRA8, CAND2, SYNPO, DBN1, BMP4, SPEG, TP53BP2, MYC, IER3, LACTB, ZSWIM4, PHLDA1, ASIC2, SSBP3, NECTIN1, IL18R1, CCNL1, DLGAP4, ACADVL, MFGE8, SPHK1, CDO1, TMEM87B, IGSF9, RBM45, SLC16A5, ACAA2, DGKQ, LYN, WEE1, RAPH1, PTPRE, JUP, TUBB3, IRF2BPL, PLPP3, IL34, MDGA1, GREM1, MFSD2A, VMP1, SNX18, PIK3CD, ADGRE5, CTIF, FZD2, ZNF532, ATP8B2, TMEM184C, GTF2A1L, ITGAV, AHDC1, VAPA, RGL1, GPNMB, MAN1A1, GINS4, OSBPL5, NFKBIA, OLFML2B, MAT2A, GARIN1A, SQSTM1, IGDCC4, EXOC1, SLC30A2, TBC1D17, BLCAP, ADAMTSL1, DOC2B, DLK2, ACAP3, ROBO1, PGAP6, DIP2B, C11orf68, NIPAL2, ACADS, FMNL3, NISCH, QPCT, GJC1, PTGDR, NGF, LZTS2, TLR2, GNA14, ZFP36, MYRF, RTL5, TRPV2, MTMR10, MAP3K7CL

Column: 41598_2022_24790_MOESM4_ESM.xlsx-Downregulated_Antigestagens-Supplementary_File_3_Genes_present_in_Venn_diagrams
Caption: intersection, as well as details regarding functional terms identified, are described in Supplementary Files **3**  Supplementary Information 4
Genes (127): LTBP4, NUP214, RAB7B, GAA, WBP1, CRABP2, YIPF3, CERS4, GSDMD, PSD4, HSPB6, PCDH18, NDRG1, SERPINB13, RAB37, CEP170B, SFXN2, SGK1, ST7, RAB3A, SPG7, EIF4A3, MAOA, MT-ND3, HOXD10, MACROH2A1, AP3M1, LYAR, DNASE1L1, P4HTM, CHRD, DIO3, GAB2, MEDAG, CNP, ABCC1, BDH1, FBLN2, SCARA5, RHPN1, P2RX7, SEMA3F, RPS21, EIF3K, PFAS, CELSR2, ADAMTS6, CNN3, ABCA1, ATP6V0C, EVPL, DDX41, NDUFV2, KIAA1217, MYBPC2, MTUS1, LIPA, PLD3, HMCN2, ARSA, SLC5A5, SSC5D, MED15, CDT1, MLX, PITX1, GRID2IP, CH25H, GDI1, NPY1R, KIAA0930, SLC12A4, TERF2IP, PNPLA6, C1S, SLC25A37, RALGDS, ZDHHC12, PHB2, DNMBP, SREBF1, NOP56, SLC35F6, HEG1, PLEC, EDEM2, DZANK1, NPTXR, SHFL, ADCK5, AGRN, PIDD1, DCN, SPTAN1, PRUNE1, APCDD1, RNF145, BMP1, TLCD1, ARHGEF3, POLD1, EVA1C, ZNF394, TMEM218, ENO2, PLXNB2, ABCC4, ASAH1, TECR, CTPS1, COL5A1, MANSC1, SLC14A1, CDC37, RSL1D1, TLE3, H6PD, DENND4B, RASSF6, STARD5, PSTPIP1, MYBBP1A, CD70, NME1, TTC7A, SGIP1, CHPF2

Column: 41598_2022_24790_MOESM4_ESM.xlsx-Downregulated_Antigestagens-Unnamed_1
Caption: intersection, as well as details regarding functional terms identified, are described in Supplementary Files **3**  Supplementary Information 4
Genes (443): NPR3, ATP9A, IRS2, OSMR, RCN3, TFPI2, TOB1, PDXDC1, TUFM, PHLDB2, ACSF2, FGF10, LIF, KDELR3, SGPL1, DHDDS, TGFBR2, PLXNA4, DGAT2, SLC12A6, CYP26B1, PAX8, BRINP2, SLC35A2, SLC29A4, MYLIP, PDE7B, TMT1A, ZNF445, EDNRB, EEF1D, NUMBL, EHHADH, RFTN1, NOVA1, GLI3, TNC, C11orf24, RPS24, MAD1L1, BHLHE40, ZHX2, NMU, PLEKHA2, RGS2, SIK3, FRMD4B, SRM, RAPGEF2, RPL28, GLYR1, IRAK2, PSENEN, CD38, RHOU, RPL17, CXCR4, USP43, PLK2, RPL18, XPNPEP1, NTN1, WNK2, ODR4, PIR, NINJ1, RASSF5, PER2, TPR, ABCG1, SEZ6L, AMOT, CITED2, MOGS, ZNF852, ZBTB20, ADCY7, FOXF1, ALPL, SOAT1, EIF4A1, PTHLH, NCOA7, IGFBP5, PPM1G, PROCR, CCDC43, HIVEP2, CHCHD2, RPL7, LATS2, FNDC1, EDF1, WDR19, ADGRA2, ACSL4, SETD7, LDLRAD1, GOLM1, BASP1, FZD1, AIF1L, ATP6AP1, UBA1, KCNAB2, STC1, CACNB2, ITGA3, TF, NR4A1, SLC25A25, LRRC3, SMOC1, CCR7, ZNF76, TTYH2, PAPPA2, ACO2, NEFM, L1CAM, NSMCE1, PCSK1, IL1R1, HOXA11, RPS27, DKK1, FBN3, DEF6, DUSP1, GALNT16, RPS6KA2, RPS4X, TNS4, BTC, MMP2, PALD1, ROR2, AHRR, DIPK1A, CLDN1, IVNS1ABP, PRRX1, KAT6B, THBS2, MED28, CHAF1A, RPS6KA1, HGF, FOSL2, PRICKLE2, SEZ6, SYVN1, LAP3, GMPPB, MAFK, INSC, HDAC4, SELP, NEFL, MYH10, ALDH1A3, CFAP300, KLHL26, AKAP12, NR4A2, VEGFD, KCNE4, PPFIA4, P2RY1, PTGS2, PAPPA, AURKB, ASTN1, IGFBP4, PDIA5, ADRA2A, RPL27, ARHGEF26, STT3A, PRMT5, GPRC5B, RPS11, THBD, NIPAL1, TMEM120B, CPM, CXCL8, PARK7, ADRA1B, SNAP25, UBB, TMEM100, ECE2, SERINC5, CSF1, RPL13A, PDE10A, RBM20, RASD1, IMPDH2, RPL10A, STX8, FIBIN, EMX2, TOM1L2, GPCPD1, WNT5A, SLC22A3, C3orf70, NT5DC2, NUDC, PTP4A1, PBX1, ST3GAL1, SIRAL2, MIDEAS, GFPT2, BLOC1S2, TENT5A, DAAM2, RPL12, TMPRSS7, TNRC6C, CTTN, GLRX, SAC3D1, TOP2A, CDK16, RPL14, DCTN4, SIRT5, PDZRN3, SUOX, SLC25A11, LPXN, GZF1, FAM3C, RPS19BP1, C1orf21, GNG11, IDH3G, USP11, ITPKC, PRDM1, PDIA4, ADAMTS1, ACAT1, HHIPL1, NCALD, IL11, ZNF804A, PTPRG, KLF9, PDE4B, FOXK1, BDNF, RPL35, PARP1, EPB41, NGEF, ALDH18A1, TNFSF10, MEST, PTGER4, JUND, PEG10, GPX3, MAP2, DKK3, PKNOX2, PRPF8, ID3, KIF26B, PLB1, PKDCC, C1QBP, TOMM40, ELP3, GPD2, PDE4D, TNFAIP8, AREG, MBTPS1, PTGS1, FOS, IMPA2, CREM, PRICKLE1, CEMIP, TAGLN3, MRPS30, IL4R, TRNAU1AP, HADH, TSHZ2, PDP1, MDM2, TSPYL2, QDPR, EMD, KCNK6, OLFML2A, MXRA5, CPAMD8, NETO2, P4HB, ARHGAP22, MAB21L3, PER1, RPS15A, LIPG, NOD1, RPL23, SELENOS, ROBO2, SLC2A3, SEC16A, PAPOLG, ANOS1, SMS, TMA7, MON1B, FANK1, RYR3, CAMK1D, PCSK6, STAT3, SMIM3, CDKN1A, PTGES, HK2, SPG21, ADAR, CFDP1, MEIS1, EEF1A1, GAS1, CALCA, MLEC, PRKAR1A, ZNF395, PLD1, TMEM132E, STAC, PDGFC, KAT2B, SLC2A1, WLS, ALDOC, RXRG, EPHX1, MCAM, IPO5, ATP1B1, INPP5D, CXCL10, CMIP, LRP2, EIF4B, FSCN1, FBLN1, CDR2, RAB5A, NUCB2, MDM4, SYTL1, LMAN1, RPS6, CRIP2, ADGRL3, MAP2K3, DUSP10, EMC7, CD2BP2, TRPC4, MEGF6, MEF2D, ZNF503, LAMA4, HAS2, NRG1, TMX2, PKP2, COBL, GBF1, CREB3, SSR4, AUTS2, DACT1, PITRM1, KSR1, SGCA, PNPLA2, SLC35E1, GJA1, JAG2, TGFBI, TMEM205, SIN3B, KATNBL1, SLC39A7, NTNG2, SLC5A6, RDH10, EFR3A, STK17B, EDEM1, PHEX, SLC16A9, TK1, ADAMTS5, TSHZ1, BNC2, C19orf44, BCL2, PDPN, H2AZ1, DISP1, NUCLEOLIN, TESK2, CCN4, CPNE7, DOCK5, RPL32, ITPKB, FREM1, TBL1XR1, CALR, SRPRA, GREM2, P3H4, ABL2, CEP89, COX4I1, HTATIP2, PCDH1, PDCD4, YTHDF3, MTHFD1, TRPM6, ANTXR1, EXO5, MBNL3

Column: 41598_2022_24790_MOESM4_ESM.xlsx-Downregulated_Antigestagens-Unnamed_2
Caption: intersection, as well as details regarding functional terms identified, are described in Supplementary Files **3**  Supplementary Information 4
Genes (259): ZNF536, DDB1, CSRP2, RRBP1, SLC7A6, MORF4L2, UBA52, DHRS1, EIF2D, SEC31A, ATP5PF, RPS12, SCG2, MVB12B, SRGAP3, EXOSC2, ENSA, DSC3, SLC16A1, TCAF1, COPA, RBMX, MAGEH1, SHMT2, SHOC2, GFM1, TMEM165, SAFB2, GPI, GAPDH, MAGED2, WIPI1, RPS27A, ABCF3, PRAF2, BBX, ESYT3, EIF5B, ERGIC3, CHMP2A, POFUT2, HAND2, PGS1, ASNS, SYNGR1, AKR1A1, PRMT1, AAMDC, SUV39H1, DNAJA4, AMZ2, SSR1, RPS17, ALKBH5, HYOU1, ATF7IP, RRM1, GORAB, EIF3D, TOMM6, SAFB, B3GAT3, SART3, HOXD3, XPC, ATF5, DYNC2H1, LRRC59, GOLGA5, RPL3, C6, COPS6, PRELID1, CDCA5, RPN1, RND1, HNRNPA3, HOXD8, RBBP6, TYSND1, SLC25A35, PA2G4, NDUFA13, SARNP, PTMA, CCDC34, P4HA1, SEC22B, CKAP4, FOXF2, EIF2AK3, POLH, MANF, NACA, NUDT1, DHRS13, GRPEL1, UBE2M, ANKRD50, DPYD, ALDH7A1, APRT, VDAC2, GRK5, GPRC5A, ADAM12, ARCN1, PROX1, NMT1, TWIST2, BCLAF1, KLHL22, PSMB6, GABARAP, TP53INP1, ENGASE, ZNF516, TIPIN, SLC15A4, LMAN2, SLC16A3, PPIB, TRMT112, SDHB, RPSA, GANAB, MITF, GOLM2, SREK1, DDX3X, SEC13, FABP3, NCAPD3, SPTY2D1, FXR2, SF3B5, ORMDL3, EEF2, GCAT, TARDBP, CTNNB1, PRMT3, RPL8, FBL, RPL9, PDIA6, ZC3H12C, PABPN1, DHTKD1, SNRPG, PRNP, COL14A1, CANX, CSRP1, HSP90B1, SMIM14, NHSL1, IFNLR1, EIF3G, GFPT1, TP53I13, PGM1, BNIP3, THBS3, RPL19, EIF3B, KHDC4, ALDH1L2, TVP23B, ANAPC16, TRAP1, TOP1, VCAN, ASPH, ATP5PB, EID1, TMEM214, CDC45, EFTUD2, BCL2L13, TXNDC11, CPNE8, FKBP10, TMED9, GPR153, ENTPD7, HTRA3, CLSTN1, TM9SF4, COQ10B, TMEM190, SLC38A5, TAX1BP1, TGOLN2, CYCS, PDGFRL, RPS3, SELENOW, LONP1, RAB3GAP1, IFT122, DAPK1, DNAJC6, TMF1, KARS1, PGD, SEC61A1, THRB, PARP3, PGM3, RPL7A, SWI5, ARL13B, SSR3, SLC29A3, MAGED1, MRPL20, PLCB1, TEX30, BICD1, HMGN1, LARS1, RLIM, SNRPE, DMXL1, ZWINT, PCK2, IP6K1, HSPA5, CHD3, GSS, TRPS1, TRAPPC1, IFT20, HSPA1L, PDAP1, GOLGB1, PSAT1, DHX33, CHID1, USP8, UAP1, BLZF1, AARS1, SNRPD2, JOSD1, ITGBL1, RHOBTB2, SRRT, NGRN, RPL35A, RACK1, TBL2, HAGH, PLA2G3, MEA1, TP53BP1, HDLBP, AP2B1

Column: 41598_2022_24790_MOESM4_ESM.xlsx-Down_cAMP_and_Up_Antigest-Supplementary_File_3_Genes_present_in_Venn_diagrams
Caption: intersection, as well as details regarding functional terms identified, are described in Supplementary Files **3**  Supplementary Information 4
Genes (1010): DDX39B, CDON, MYH10, MTSS1, SRSF7, CPLX1, HPS5, SREBF1, TYRO3, ILF2, SORD, ZNF605, KCNH3, RSRC2, CRPPA, UPK3B, STK38, RCAN2, RBPMS2, SCD5, FRG1, ERICH5, UQCC2, TET3, TCF7L2, TTC3, LRIG2, SLC22A17, RRAS2, LRIG1, PIGS, RND2, TLN2, DDAH2, DMPK, PCIF1, MTFR1L, OLFML2A, APBB2, BARD1, KIAA0232, MERTK, CDH1, ECRG4, LGI3, PLRG1, NOTUM, DAXX, SEMA6C, HBS1L, HNRNPU, NF2, MATN2, KCNN1, CELSR1, ZNF451, NCOR1, TRIM32, ADGRA3, NDUFAF3, HMGCL, C1orf35, CDH3, CEP78, ITGB8, KLHDC3, UBTD2, TSC1, RAVER2, RUFY2, CCDC77, PSD, CRTAC1, ECD, ZFP28, SCD, B4GALT4, ACACA, CLCN4, ME3, EHMT1, SEMA4C, ST3GAL5, SREBF2, ZC3H14, B4GALNT3, OSBPL8, CHRDL1, ZNF777, ALAD, ADAMTSL3, ZNF507, STMN1, FCHO1, ASXL1, GPRASP2, PIMREG, PSMG1, SORCS2, BRD2, USP37, NDST1, NAP1L1, SCAND1, SLC24A3, BACH2, TUT4, NAT9, RASSF2, GRINA, TMTC4, ADAM11, CTSD, RBBP9, HNRNPH3, UNC5B, FGF19, ZDHHC22, IFT43, XYLT2, TBC1D7, NPR2, ADGRL1, LDLRAD4, TRIL, C1QTNF6, MIER3, GTPBP2, BTBD6, MACROH2A2, MPP2, GRIP2, PHACTR1, HEATR6, TET1, PDGFRB, INPP5F, ARHGAP32, PXYLP1, RAD23B, EPHB3, MCOLN1, NCBP3, PMS1, ZNF853, ADAM10, METTL22, LOXL2, TAF7, FNDC4, IKZF4, HNRNPA2B1, EPB41L1, DYNLL2, PANX1, PLEK2, TCEA2, PGGT1B, QSOX1, ADARB1, AGTPBP1, GRAMD1C, PTPRB, ZNF202, KLHL24, CEP83, VAMP5, ASPHD2, PTOV1, CENPV, CLN6, USP48, SCN3A, ZFYVE1, GDF9, SLX4, ZFP14, GEMIN5, NCOA6, ODF2, RELL1, DAB2IP, BTBD2, SERPINB9, DENND5A, CELSR2, PBRM1, RAPGEF4, MAZ, TTC7B, ANK2, CAMK1, POGZ, GBA2, GAREM2, H2AZ2, SH3PXD2A, PODNL1, ACAT1, PTBP2, LYPLAL1, STRIP1, NCOR2, PRPSAP1, RNF157, WASF1, PPHLN1, DNM1, LSM14B, CHPT1, CNTNAP1, RYK, ARHGDIG, CTC1, POMGNT1, CAAP1, ZNF770, DYNC1I1, DENND2B, TENM1, SMTNL2, FBXL7, CPLX2, FOXO3, TPT1, NPC1, ZBTB8A, PTPRA, TIMELESS, TDG, ZNF280D, EP300, DNMT3A, ZBTB14, KCNK12, HOXA7, ANP32E, CCDC85B, H6PD, WDR74, LARP7, PIAS1, UBXN2B, MED1, CD276, TLK1, MANEAL, APP, TBCB, FKBP8, ZNF3, CIPC, FUCA2, COMMD1, ANKRD29, RNF123, PTPRS, ZNF428, WDR11, FAM131B, STAP2, ATP23, CADM4, CCDC90B, COL2A1, VSIR, VASH1, CAST, TENM2, TCF3, FAM117B, IL17RB, ATP1A3, CERK, UGGT1, PPL, DYM, C2CD5, TLK2, MPP1, SLCO1C1, USF2, BLTP1, KRT80, PAK4, INTU, FUT8, SWT1, TSEN15, MYO16, SEPHS1, ZNF569, LRRC17, B3GNT9, SUCO, PPM1E, PPARGC1A, OLIG3, RENBP, PXDN, LCMT2, CUTC, VEZF1, LLGL1, UGCG, EFNB1, GMCL1, NUDT8, P3H2, STOM, SH3TC1, KDM4B, MORC2, EPHB4, OTULINL, LMBR1L, ZCRB1, MAMDC2, CDH13, MAN2C1, EMP2, HNRNPA1, CHDH, LSP1, TGFB1, LCTL, GNAQ, CCT4, ALS2, LCP1, KBTBD4, SYNCRIP, AKAP1, ZNF362, CADM3, HACL1, ITGA7, IFT25, HACD2, DPYSL2, GUF1, BBS10, FMOD, TMEM63C, NCOA3, LXN, GAL3ST4, HNRNPR, SLC26A11, KRABD2, UBE3D, ARID4A, SLC8A1, B4GALNT4, ADAMTS2, NEIL2, PHKA2, CCDC8, TRIM33, LRIG3, KCNJ5, AGBL5, SGSH, MFAP2, TM7SF2, ESR1, VPS28, GLIS2, SETD2, ICE1, RNF216, TCTN1, DDIT3, ODC1, HDGF, CCDC18, SCAMP5, NOTCH2, ADGRG1, PLOD2, IMPACT, HSDL1, DNPEP, ZNF821, PROSER2, UNC119, MMP11, PTGDS, SMARCAD1, INPP5J, TINAGL1, DDX6, ALS2CL, DNMT3B, STRBP, USP30, KLHL11, CDKN1B, SCUBE2, UGP2, RAB11FIP4, KHDRBS1, PTN, RALA, HNRNPA3, PCOLCE, DENR, BEND6, NDRG2, TICRR, AFF4, FZR1, LPAR2, MCC, UGT8, PRKCD, TUBGCP5, PIGG, SENP1, GOPC, YTHDF2, TCF25, ARHGAP28, INSYN1, APMAP, PTCD2, BCKDHB, PMP22, ANK1, ZNF687, SRSF9, CDC27, KANSL1, MTMR2, PIK3C2B, KCTD3, ICA1L, N4BP1, THAP12, ZBTB12, VGLL4, GPR162, RETREG2, BMPR1B, CSPG4, AIPL1, RAF1, PFDN6, PLA2R1, SEMA4G, CADM1, HERC2, LAMP1, CELF2, PIAS2, LPCAT1, AGO1, NALF2, LTBP3, CSDC2, SHCBP1, MED23, LDLRAD3, MAPK8IP1, EML4, BIN1, EBAG9, SPARC, SNTA1, CPXM1, KIT, LRRC47, ZNF287, BORA, P2RY14, SLC45A4, ZNF652, ITFG2, ABTB1, BLMH, SIKE1, LRP8, SERPINH1, GALT, FAM184A, GLI1, NDUFV1, PRIMPOL, KIF7, JAM3, SEMA3B, EPAS1, NPHP4, WDR5, MMP14, TMEM150A, TMEM39B, KDM3B, LAMP2, HNRNPA0, SLC27A1, ZNF358, HSD17B10, FAM171B, CASP8AP2, RTN2, ISOC2, KAT6A, OSBPL11, TMEM132E, GATA5, UNC13D, SNX2, ARB2A, IREB2, HOMER2, ABHD4, ARRDC3, BOD1L1, BRD8, ERAP1, PKNOX2, GOLIM4, EIF4A2, SAP130, SPATA7, SV2A, TRIM23, FBF1, PALM3, EVL, VPS41, TNRC6A, TM4SF1, HMGN2, PDE9A, TNNC1, SSBP4, RBM5, NFATC3, PPIG, EMP3, CLSTN3, CARF, ALDH1A1, IGSF3, PPP1CB, HNRNPD, F2RL1, TCHP, GNB1L, AARS2, PRX, ARHGEF5, USP5, FBXO6, NUP43, RHPN2, CLIP3, CEP70, LRGUK, TFCP2L1, PSEN2, LARP1, ERBB3, SORBS3, RUFY1, FJX1, SPPL3, FAM171A2, CTU2, DDX42, PCED1A, SLC12A9, FDFT1, OGDHL, SESTD1, FMNL1, NCOA1, CEP97, TET2, DHX30, RSBN1, RBM6, DTL, COMMD3, RCOR2, RAB29, PTEN, COMMD2, CD99, PAQR5, PLPP4, ZFAND1, KDM5C, SETD5, KNOP1, CEP43, GNAS, CFDP1, RPL9, CUL5, CDKN2C, IPO9, GTF3C4, RPP40, CFAP299, IL22RA1, PSMB6, MAP3K6, LRRC7, DLC1, CDK20, FNDC5, STK25, HSD11B1L, PHACTR2, ZNF333, DIS3L, SLIT3, UBA6, DPP7, ILF3, TTC8, NADSYN1, ITGA11, ANGEL2, CCS, SSPN, RCOR3, USP1, ACADSB, RIMKLB, FARP1, TRAPPC11, EFEMP1, PTPMT1, RARS2, CAMSAP1, GPX7, EFHD1, ARID2, CREBBP, DHX29, SBSPON, KNTC1, KIAA1549, OSTM1, SPNS1, PEPD, IQSEC1, VANGL2, PATZ1, PROCA1, FILIP1L, KDM1A, MCRS1, ZNF10, CHST10, MRGPRF, MED12, MBTD1, VPS9D1, NFATC2, CTSF, PELI3, TMEM119, DYNC2I1, TEX9, HEXD, ST6GALNAC2, IQGAP2, DENND2A, CNRIP1, ADNP, ITIH5, MAML1, GLG1, CKAP5, SORBS2, HCFC1R1, APPL1, FSD1, COMT, CUL4B, R3HDM1, PPIC, THRAP3, KIRREL1, RBM39, CTTNBP2NL, GPCPD1, CARMIL3, ZNF23, SRCIN1, CCN4, VPS72, PLXDC1, MRPL33, ZNF624, CLTCL1, ZNF135, RTKN2, SETDB1, ELMOD3, RPAP3, ATP6V0A2, UNK, ZFYVE16, NFE2L3, HTATSF1, RAB30, SETDB2, KIF14, IFT88, CHD8, GALNT10, NUMA1, PLK4, SHROOM3, SMARCD3, NPHP3, ZCCHC8, RHOJ, KBTBD7, NFIB, LPIN1, CCDC14, DNAJC19, PSME1, SMIM1, SHKBP1, SMYD5, PDE4DIP, ATRN, SLC60A1, BANF1, USP54, ERCC3, DHCR24, NOL4L, SP1, NFATC1, SMO, FOXJ3, AKIP1, AUH, AKNA, ZNF518B, NOL9, SEMA4B, EPHB1, RIPPLY3, MLH1, ZNF619, ALX4, VAMP3, ANXA9, SPHK2, TMEM8B, EFCAB7, FAM167A, TNNI1, TMEM255A, ERP29, MSH6, QTMAN, BANK1, POP4, GALC, RBM26, NFIX, VAT1, ADCY3, PCNX3, WDR48, ZNF438, ANK3, USP21, MRPS9, BCL7C, MMP15, MYB, ADRA1B, CACHD1, ZFP64, POLR2A, JAK1, AFTPH, SCAP, TNNT2, HOXA3, CHL1, ZC3H13, SF3B2, PODXL, ZNF280C, JAKMIP2, PPP1R1A, GTF2IRD1, HIRA, DDX10, SYNRG, AKAP9, GPR176, MYO18A, DGCR2, TENM3, VWA2, SERPINF1, PDXK, HIKESHI, FBLN7, NVL, FGD5, SEC14L1, SH3GLB1, NIPSNAP3B, KERA, NEURL1, SNAPC3, SUMF1, PTPRU, MAP4K1, COL1A1, MORC3, SH3GLB2, RHBDF2, NLN, SRD5A3, NOTCH1, RNF11, DNAH5, TBL1Y, PDE3A, TRABD2B, FRA10AC1, CHRM2, FAM149B1, TMEM237, DISC1, MRPL19, NELFA, SEMA3D, ARNT2, YTHDC2, URI1, DZIP3, CKAP2L, DOK7, KIF21B, HDAC2, TCTN2, KDM2B, CASD1, ZNF572, ARF5, ZMYND11, MLST8, LOXL4, HIRIP3, MRPL37, DCAF11, PIP4K2B, SCLY, PTCH1, MARF1, EXT2, KRCC1, POLR2M, FZD4, HP1BP3, SEMA4D, NEO1, ZMYM3, ASH1L, DHRS11, CHRNB1, VEZT, NYNRIN, TBC1D10C, PDK2, MON2, RNF145, DRC2, LTBP4, PODXL2, TSPAN15, NPR1, ZNF396, PHC1, CCNA1, TBX18, ZNF277, CCDC158, ALG13, LEPR, DES, MID1, ZSCAN2, THNSL2, LRP3, STX1B, CUX2, PLPP7, IFT172, ARHGEF6, DDR1, ACSS1, SNRPA1, SECISBP2L, TMEM126B, KIF1A, AGPAT5, IGSF11, SMC3, UBE3B, PBX2, GAP43, FANCL, AGL, MMS19, TSC2, MCAM, PJA2, PLCH1, CPE, PCBP3, FBXL20, IGFBP2, CAPN7, TMEM126A, PTPRM, ZNF292, ATF6B, NMI, NNT, GLCE, CABIN1, CEP250, KCNH7, ZNF354C, PTPA, SULT1A1, LRP6, ADHFE1, CROCC, MANBA, PCM1, PLCE1, DAG1, TMEM67, MMAB, CASC3, LAPTM4B, TTC21B, CSDE1, LRRN2, C4orf33, TTLL1, LRRC42, FEM1B, LONP1, TPCN2, KHDRBS3, PPIL4, KATNAL1, ANGPT4, SCN1B, PRELP, NSUN6, AFAP1L1, CCDC80, FAIM, CLSTN1, MAGI3, LAMA2, OCLN, R3HDM2, SCARB2, GPR160, RBM28, EXOC7, ATXN10, ZNF84, USP34, EPHB2, NHERF2, PRKAR2B, PLBD2, QSOX2, ZNF662, LPAR1, PIKFYVE, GPALPP1, CDK5RAP3, LGALSL, GNS, FXYD1, TDRD3, ACP2, POGLUT3, B4GAT1, TRERF1, PRKD1, LHX1, MFAP4, CCDC112, COG6, NRXN2

Column: 41598_2022_24790_MOESM4_ESM.xlsx-Down_cAMP_and_Up_Antigest-Unnamed_1
Caption: intersection, as well as details regarding functional terms identified, are described in Supplementary Files **3**  Supplementary Information 4
Genes (155): LUZP1, ATP2A2, FRYL, PSME4, PPP2R5E, RAP1A, CSNK1G3, HERPUD2, TACC1, ITPR2, HNRNPL, SLC25A12, EEA1, SMC5, MYCBP2, PRKD3, STAG1, TTC14, DOCK7, RALGAPB, GAN, ELK4, SLC25A16, ZFYVE9, OTUD4, PLK1, ZFAND2A, VPS13B, TPP2, CEP192, TRRAP, RASAL2, CCSER2, EPC2, NR1D2, TNPO1, SLC9A6, ZNF318, CREG1, PRKAB2, MAP4K5, TMEM123, KTN1, FUBP1, HAUS3, DIAPH2, PDS5A, INPP5A, GABPA, PRKACB, HOXA1, NFYB, RPS6KC1, EHBP1, IQGAP1, TRIM9, BMP2K, PHLPP2, DNAJB9, SMG1, ABHD5, RASA1, DEPTOR, ZFC3H1, SLC3A2, UBE2D1, ZNF365, CEP350, GCLC, BZW2, NR2C1, TBC1D4, TNPO3, PPP3CC, SPECC1L, HAUS6, PKN2, IMPA1, AFAP1, SLC4A10, ZNF827, STXBP5, SYDE2, SLC7A11, BAZ1A, DHX15, WNK1, SMG5, BLTP3B, CAPRIN2, IRAK1, CPSF6, ASAP1, ARHGAP35, ZNF655, CENPC, HMGCR, ARL6IP6, PPP1R15B, TFG, PARP8, ATP11B, ESYT2, SGK3, MYO9A, B3GNT2, SCAF8, INTS6, EXOC5, NAMPT, TASOR, ESF1, PPP2R3A, DDX17, RBM11, HMGB2, HACE1, RESF1, CYLD, SC5D, LRCH2, CCNC, SP4, ZBTB1, ACVR1, GCLM, CCDC102A, WASHC4, IDH2, FAM135A, CAPN2, ARHGAP1, MAN1A2, FBXL3, MECOM, MAPK9, VPS13A, VPS54, ARHGEF37, MEF2A, B4GALT6, SPATS2, TRPM7, PPP4R3B, DYRK3, PM20D2, ELOVL4, ECT2, PTPN11, SBF2, PBX3, PARD6B, PPP2R2A, KIF13A, SLC25A13

Column: 41598_2022_24790_MOESM4_ESM.xlsx-Down_cAMP_and_Up_Antigest-Unnamed_2
Caption: intersection, as well as details regarding functional terms identified, are described in Supplementary Files **3**  Supplementary Information 4
Genes (166): VMP1, MYC, ADORA2B, HSD3B7, SLC26A6, SRPK3, MDGA1, QPCT, JUP, NGF, TRPV2, NIBAN2, ACTN2, PPRC1, VAPA, PPP1R18, BEND3, PGRMC2, CCL2, VPS33B, RERE, JUNB, F2R, VIM, GMIP, GTF2A1L, ZFP36L1, PHF23, ADGRG6, FSTL3, GNA14, MUS81, MAP3K8, PGAP6, MMD, HSPB1, GREM1, ARHGAP17, MOXD1, MALT1, UNC45B, PFKFB3, RNF103, RAB11B, LASP1, OLFML2B, POLI, SLC16A5, GIT2, RAPH1, DLK2, MFSD2A, LBH, HIC1, MIOS, RAI14, RTN4RL1, IL16, GARIN1A, PLXNA1, LRRC75A, CAND2, PTGDR, MDFI, IL18BP, C11orf68, ABHD2, ACAP3, PLPP3, CSGALNACT1, ADAMTS10, FAM20A, SCARA3, GPRIN1, MYOCD, ITGAV, MPLKIP, PTPN3, DIP2B, RNF38, EXOC1, IER3, DOC2B, HR, ZSWIM4, ABLIM3, ATXN1, CAMK2G, EOGT, ZNF462, CFAP161, FGD4, PLEKHA6, ETV4, ACADS, SIPA1L1, RASA2, FCHO2, DLGAP4, ZRANB2, LYN, PARP14, MFGE8, IRF2BPL, CD59, FMNL3, AFAP1L2, TIMP1, RGL1, CABLES1, LACTB, LZTS2, OAS2, RTL5, IGFBP7, SNX18, ARID1A, RBM12, ZFP36, FAM184B, NUS1, RBM45, PEDS1, HOMER3, CTIF, EVA1A, NIPAL2, MEIS3, SYNPO, PROKR2, TNFSF15, IL34, SLC45A1, ENTREP1, ACADVL, BLCAP, PIK3CD, GINS4, TMEM184C, WSB2, ATN1, MAN1A1, STARD13, MGAT4B, DGKQ, ATP6V1B2, COL13A1, ZPLD1, DYNC1LI1, TRAF3IP2, RIPOR1, SQSTM1, MTMR10, LUM, GIT1, PHLDA1, PRRT4, KANK1, CKB, RHOBTB3, ACAA2, SNX21, SOCS6, GPNMB, SPHK1, ERMP1

Column: 41598_2022_24790_MOESM4_ESM.xlsx-Down_cAMP_and_Up_Antigest-Unnamed_3
Caption: intersection, as well as details regarding functional terms identified, are described in Supplementary Files **3**  Supplementary Information 4
Genes (302): NIBAN1, ZBTB10, ARHGEF12, CDK14, VGLL3, SH3RF3, LDB2, WWC1, TGFB3, FGF5, LIFR, ITGB5, MAN2A2, BICC1, SSBP2, ARL4C, KLF11, COPRS, KLF5, SERPINE1, TPM1, JAG1, EEF2K, CLEC16A, ADAM17, WSB1, PMEPA1, ATP2B1, MET, FST, SERPINB8, HDAC5, YWHAH, MME, TAGLN, LHFPL6, LOXL1, CDK8, RCSD1, SOX4, BMF, CALD1, TF, MPDZ, ACTR3, NCK2, NECTIN3, TSC22D2, CAP2, MRAS, AMOTL2, TGFB1I1, ARHGAP31, DVL1, SFRP2, AZIN1, HDAC7, TMTC2, SEMA3C, RND3, C1orf198, TNS1, RSPO1, TIAM2, SMARCA2, ADAM33, DBF4, SCN8A, COL8A1, RHOBTB1, GADD45G, SVEP1, HTR1D, MSC, OSBPL1A, NCKAP1, JCAD, CCDC9B, SUN2, PRKCI, ACVR2A, GAB1, TRAF5, EIF5, HIF1A, LAMA3, SLMAP, DAB2, GPAM, FLNB, SERTAD4, ZEB2, PRSS23, CAMK2A, TJP2, PIAS3, MB21D2, SLC1A4, CRIM1, DIP2C, GALNT1, SPSB1, CGNL1, UACA, WWTR1, GHR, NTN4, DOCK10, MED13L, MNMIP1, MYH9, SENP6, CLIP1, ITGA9, UST, IGF1R, FNDC3B, SCRN1, TMEM131L, LHFPL4, FLT1, FBXO11, HSPB8, SQLE, SPTBN1, NEXN, ERBIN, SYNE1, EHD1, OGN, STC2, TCF20, MACF1, ARHGAP42, ZNF704, EMP1, TRAK1, MYO1D, TLN1, ADA, SPATS2L, PRIMA1, XIAP, SAMD4A, USP47, PIEZO2, ERBB2, NEDD9, VGLL2, ANXA2, INSIG1, FRMD6, CORO1C, HECTD1, CKAP2, GADD45B, ZYX, VCL, SCYL2, GLS, TRMT1L, ADM, ROS1, ANKRD28, VAV3, SAMD11, TJP1, KANK4, YES1, MFHAS1, DYRK2, SNX9, RIPOR2, SLC6A6, ZEB1, PTX3, SNCAIP, GREB1, UTRN, CERT1, SDC3, NACC2, NES, AHNAK, PLXNA2, ITGB3, COL11A1, LMO7, SPECC1, SOBP, COBLL1, TXNRD1, NAE1, SHOX2, PPP2CB, ACTA1, TRIB3, SACS, HEPHL1, ANKRD1, WWC2, TACC2, FNBP1L, CYP2J2, MIMS2, CLIC4, WASF3, SH3BP5, PXN, SMARCC1, ILK, MAPK6, SH3BP4, IRX3, FLNC, DOCK4, RIOX2, GPSM2, DST, CAMK2D, MAP1A, MICAL3, DPYSL3, NQO1, MTURN, GOLGA7, CAVIN1, STK38L, CBLB, MYO1C, TOX, ASPN, AFDN, IFNGR1, KCTD15, SYNC, CNBP, TGFB2, HDAC9, ANKRD6, HMOX1, ATP6V0A1, TLE1, MYH11, UNC13B, FLRT3, ARHGAP10, IL17RD, BNC1, TNFRSF19, MAP1B, DDAH1, PTH1R, FSTL1, AKAP13, AP1S2, PPP1R3B, COL3A1, CHST15, PLS3, CILK1, SWAP70, ITGB1, ANTXR2, NAV3, PTPN22, FHL1, DSEL, ANGPT1, CDC42EP1, RGS3, RIC1, ATP8B1, SYTL2, ACSL3, CCDC88A, PHLDB1, HIPK2, TUBA4A, LDLR, MUC1, PLEKHG1, TCF7L1, KDM5B, FYN, CCN2, TRAM2, PER3, LIMS2, PLAU, TRIO, CNNM2, TNIK, SLC38A1, RAD21, RARA, COL16A1, ABLIM1, CYP1A1, ITGA6, SNAI2, NPPB
